Paper: PMC7844020 (part 1 of 3)
Source: Rummagene, which extracts columns of genes from supplementary tables. Genes are given as human symbols even where the study used another organism, and not in the table's order.

Column: 41467_2021_20892_MOESM13_ESM.xlsx-Figure_2e-Target
Genes (8): CSPG4 ENPP6 GAPDH GFAP HIVEP1 NKX2-2 OLIG2 PDGFRA

Column: 41467_2021_20892_MOESM13_ESM.xlsx-Figure_6e-Target
Genes (5): CREBBP CSPG4 GAPDH HIVEP1 SOX10

Column: 41467_2021_20892_MOESM13_ESM.xlsx-Figure_5e-cell_type
Genes (77): ALCAM ALDH2 ANXA6 AQP4 ATF3 ATP1A2 ATP1B1 ATP1B2 BAALC BHLHE40 BMPR1B BTG2 CCDC80 CCN1 CCN2 CDH2 CDO1 CLU CNN3 CST3 CTNND2 DCLK1 DCLK2 DKK3 DNAJC3 DTNA DUSP1 EDNRB ENAH EZR F3 FJX1 FOS FSTL1 GFAP GLUD1 GLUL HES1 HEY1 HOPX HTRA1 ID1 ID2 ID3 ID4 IDH2 IGFBP5 ITGA6 ITGAV ITSN1 JUN JUNB MEIS2 MEST NHERF1 NPAS3 NR2F1 NTRK2 PBX1 PBXIP1 PDLIM5 PLOD2 RFX4 RGMA SAT1 SLC1A3 SLC3A2 SPARCL1 SRGAP3 TGFB2 TIMP3 TMEM47 TNC TOB1 VIM WWTR1 ZFP36L1

Column: 41467_2021_20892_MOESM13_ESM.xlsx-Figure_5e-overlap
Genes (362): ACADVL ACO2 ACSL4 ADAM9 ADAR ADD3 ADK ADSS2 AGT AGTRAP AHCYL1 AK2 ALDOA ANOS1 ANXA1 ANXA2 ANXA5 AP1S2 APC APLP2 APP ARFGAP3 ATP2B4 ATRAID B2M B4GAT1 BAZ2B BDH2 BICD1 BLVRB C14orf132 C1GALT1C1 C1orf198 C1orf54 C8orf34 CA2 CADM3 CALCOCO2 CALD1 CALM2 CALU CAMK2N1 CAMTA1 CANX CAPS CAST CCDC146 CCDC3 CCDC34 CCNDBP1 CD164 CD36 CD59 CD63 CD99 CDC42BPA CDK5RAP2 CEP126 CETN2 CFAP36 CFAP70 CFAP90 CFC1 CHL1 CHST9 CHURC1 CIB1 CIMAP3 CKB CLSTN2 COL18A1 COL21A1 COLEC12 COLGALT2 CRIP2 CRYAB CSRP2 CTNNA1 CTNNB1 CTSB CTSH CTSL CXXC5 CYB5R1 DAAM1 DARS1 DDR1 DEPP1 DHRS3 DHX40 DIPK2A DMD DNAJB1 DNAJC10 DNALI1 DPP7 DRC9 DST DSTN DTWD1 DYNLT5 DZIP3 EBAG9 EFNB3 EPCIP ERP29 EVA1C F5 FABP5 FAM171B FAM229B FBLN5 FBXO32 FCGRT FERMT2 FEZ2 FHL1 FNDC3B FOXP1 FTH1 GABARAPL2 GADD45B GALNT2 GALNT3 GAP43 GFRA1 GNG5 GNPDA1 GNPTG GOLGB1 GOLIM4 GOLM1 GPAA1 GSTM3 GTF2H5 H2AJ HACD3 HADHB HEXA HEXIM1 HIGD1A HLA-A HLA-B HLA-C HLA-E HOXA5 HOXB3 HOXB5 HP HSD11B1L HSD17B12 HSDL2 HSPB1 HSPB8 HSPE1 HSPH1 IDS IER3 IFI16 IFI27L1 IFI27L2 IFI6 IFITM2 IFITM3 IFT22 IFT57 IFT88 IGFBP7 ITM2B ITM2C JKAMP KIF1B KIF9 KLHDC9 LAGE3 LAMP1 LAMP2 LAMTOR2 LAPTM4A LEFTY2 LGALS3BP LIMCH1 LITAF LMAN2L LMNA LRP10 LRRCC1 LTBP3 MAF MAOB MAP1B MAP2K4 MAP4 MAP9 MAPK10 MAT2A MFAP4 MGST1 MLEC MLF1 MORN2 MPC1 MRPS6 MT-ND5 MTCH2 MTRES1 MTUS1 MXI1 MYL12A MYL6 NDNF NEXN NFE2L1 NFIA NFIC NLRP1 NMB NME3 NME5 NNMT NPC2 NPHP1 NPTX2 NREP NTN1 NTPCR NUCB1 NUCB2 OGFRL1 OPTN P4HA1 P4HTM PALLD PALMD PARP14 PARP9 PCSK1N PDE4DIP PDLIM3 PEA15 PHYHIPL PKIB PLAAT3 PLAAT4 PLEKHA4 PLEKHA5 PLPP3 PLS3 PLTP PLXDC2 PMP2 PON2 PPCS PPP1CB PRDX6 PROX1 PRPS1 PSAP PSRC1 PTEN PTPMT1 PTTG1IP PYCR2 QPRT RAB13 RAB29 RAI14 RASD1 RASSF4 RDX REXO2 RGS9 RHBDD2 RHEB RHOB RHOC RIOX2 RIT1 RNASEH2C RNF19A RRAGD RSPH1 RTN1 S100A10 S100B S1PR3 SARAF SDCBP SEC23B SELENBP1 SEPTIN10 SERINC3 SESN3 SKAP2 SLC40A1 SLIT2 SMARCA1 SMIM30 SNX3 SNX5 SPAG1 SPAG16 SPAG6 SPARC SPART SPATS2L SPECC1 SPON1 SPTBN1 SQSTM1 SRI SRPRA SSBP2 STAT3 STK33 SULF1 SULF2 SULT1C4 SYPL1 TACC1 TAGLN2 TBL1XR1 TCEAL3 TCIM TCTN1 TFF3 TGOLN2 TIMP1 TM9SF3 TMED10 TMEM179B TMEM230 TMEM255A TMEM59 TMOD1 TPM1 TPPP3 TRAM1 TSC22D3 TSHZ2 TSPAN2 TSPAN3 TSPAN4 TSPAN5 TSTD1 TTC6 TTYH1 TUSC3 TXN VAMP3 VMP1 VOPP1 WASF2 WASL WDR73 WLS XBP1 XPC ZBTB20 ZDHHC4 ZFAND6 ZNF503

Column: 41467_2021_20892_MOESM13_ESM.xlsx-Figure_5e-human
Genes (608): ABCA1 ABCD2 ABI1 ABR ACAA2 ACADL ACSBG1 ACSL6 ACSS1 ACTR3B ADAMTS1 ADCY2 ADCYAP1R1 ADGRB3 ADGRG1 ADGRL1 ADHFE1 ADORA2B AFAP1L2 AFF4 AGRN AIFM3 AKAP8 AKT2 ALDH1L1 ALDOC ALPL ALS2CL AMMECR1L AMOT AMOTL2 AMPD2 ANGPTL4 ANK2 AP3S1 APCDD1 APOE APPL2 ARGLU1 ARHGAP21 ARHGAP5 ARHGEF12 ARHGEF25 ARHGEF26 ARHGEF4 ARHGEF40 ARL4A ARL4C ARPP21 ARRB1 ASAH1 ASPH ASTN1 ATE1 ATL2 ATP11B ATP13A4 ATRX AXL AZIN1 BCAN BCLAF1 BMP7 BMPR1A BTBD17 BTG1 CADM1 CAMK2G CASKIN1 CBR3 CBS CBX5 CCAR1 CCDC141 CCDC50 CCDC88A CCND1 CCND2 CCND3 CCNL1 CCNL2 CCNT2 CDH10 CDK11B CEBPB CELF2 CHRDL1 CHST1 CHST10 CHST11 CHSY1 CHUK CIART CKAP5 CLDN10 CLK1 CLK2 CLK4 CMTM3 CNOT6 CNOT7 COLGALT2 COQ10B CPE CPEB4 CPNE2 CPQ CPSF6 CPSF7 CPT1A CREBZF CROT CRY2 CSDC2 CSPG5 CTBP2 CTH CTSC CWC22 CXCL14 CYFIP1 DAAM2 DAB1 DAG1 DBN1 DBP DBX2 DDAH1 DDHD1 DDX17 DDX3X DDX3Y DDX42 DEK DENND1A DIO2 DLGAP1 DMTF1 DNAJB4 DNER DNM1L DOCK1 DUSP6 DYRK1A ECHDC2 EEPD1 EFHD2 EGFR EGR1 EIF4G3 ELOVL2 EMD EMID1 EMP2 ENTPD2 EPAS1 EPC1 EPDR1 EPHB3 EPHX2 EPS15L1 EPS8 ETV4 ETV5 FABP7 FADS2 FAM120C FAM13C FAM181B FAM193B FAM20A FAM20C FBRSL1 FGFBP3 FGFR1 FGFR3 FKBP10 FMN2 FMO1 FMR1 FNBP4 FNDC5 FOSB FOSL2 FOXG1 FXYD1 FZD10 FZD9 G0S2 GABBR1 GABBR2 GABRG1 GADD45G GAREM2 GAS1 GDPD2 GEM GGNBP2 GJA1 GJB6 GLA GLDC GLS GNA13 GNL2 GPAM GPC4 GPC5 GPCPD1 GPLD1 GPM6A GPR19 GPR37L1 GPX8 GRAMD4 GRHL1 GRIA2 GRIN2C GRK3 GRM3 GRM5 GSK3B GSTM1 HAPLN1 HBEGF HDHD5 HES5 HGF HMGB2 HMGB3 HMGN1 HNRNPA2B1 HNRNPH1 HNRNPM HSD11B1 HSPA5 IER2 IFRD1 IGDCC4 IGFBP2 IKBIP IL6ST IMPACT IRAK2 IRF2BP2 IRS2 ITGA7 ITGB5 ITIH3 ITPRID2 IVNS1ABP JAM2 JMJD1C KALRN KCNE5 KCNIP3 KCNK2 KCNN3 KDM6B KIDINS220 KIF21B KIFC3 KLF10 KLF15 KLF2 KLF4 KLF6 KLF7 KLHL9 KMT2C LAMB2 LCAT LENG8 LFNG LHX2 LIME1 LIN7C LONRF3 LPCAT1 LRIG1 LRP1 LRP4 LRTM2 LUC7L LUC7L3 LUZP2 LXN MACF1 MAFF MAGI1 MARCHF6 MARCHF7 MBOAT2 MDK MDM4 MEGF10 MERTK MFAP3L MFGE8 MIDN MLC1 MMD MMP14 MRAS MSI1 MSI2 MT3 MTMR11 MTSS2 MYO10 NAP1L5 NASP NCAN NDRG2 NEDD9 NFIB NFIX NFKBIA NFKBIZ NGEF NHSL1 NKAIN4 NKTR NNAT NOTCH1 NOTCH3 NR1D1 NR1D2 NR2E1 NR4A1 NR4A2 NR4A3 NRARP NRCAM NRXN1 NTM NTRK3 NTSR2 NUP93 NWD1 NXF1 OAT OGT OTUD1 OTX1 PABPN1 PAMR1 PAQR6 PAQR7 PAX6 PAXBP1 PCDH10 PCDHGC3 PDCD4 PDE1B PDE9A PDGFRB PDK4 PDLIM4 PDPN PER1 PER3 PFKFB2 PFKFB3 PFKM PGM2 PHF21B PHKA1 PHKB PHKG1 PIP4P2 PITPNC1 PLA2G3 PLA2G7 PLCD4 PLD2 PLEKHF2 PLEKHO1 PLK2 PLPP3 PLXNB1 PLXNB2 PMP22 PNISR PNN PNP PNRC1 POLG POLR3H POU3F3 PPP1R12A PPP1R15A PPP1R3C PPP1R3G PPP2R2B PPP4R3A PRKCD PRP4K PRPF38B PRPF39 PRRC2C PSD2 PTAR1 PTBP1 PTBP2 PTCH1 PTPN12 PTPN9 PTPRS PTPRZ1 PTX3 PXDN PYGB RAB34 RASA2 RAVER2 RB1 RBBP6 RBM25 RBM26 RBM39 RBM5 RBMX RCN2 REEP2 RGS20 RGS7 RHBDF1 RHOQ RIMKLB RLBP1 RNF215 RNF24 S1PR1 SAFB2 SASH1 SCARB1 SCG3 SDC2 SDC3 SDC4 SEC63 SEMA4A SEMA4B SEMA5B SEMA6D SEPTIN11 SEPTIN9 SERPINE2 SERPINH1 SETD5 SEZ6L SF3B1 SFPQ SFRP1 SFSWAP SFXN1 SFXN5 SH3PXD2B SIK1 SIRPA SLC13A3 SLC13A5 SLC14A1 SLC15A2 SLC1A2 SLC1A4 SLC20A1 SLC25A18 SLC25A25 SLC25A36 SLC27A1 SLC30A10 SLC30A5 SLC31A1 SLC38A3 SLC39A12 SLC41A1 SLC4A3 SLC4A4 SLC6A1 SLC6A11 SLC7A10 SLC7A11 SLC7A2 SLC7A5 SLCO1C1 SLITRK2 SMAD5 SMO SMPDL3A SNRK SNRNP70 SOAT1 SOCS3 SON SORBS1 SORCS2 SOX1 SOX2 SOX21 SOX4 SOX9 SPAG9 SPIRE1 SPRY2 SPRY4 SRC SREBF1 SREK1 SRF SRRM2 SRSF1 SRSF10 SRSF11 SRSF5 SRSF6 SSB ST6GALNAC5 STARD4 STEAP3 STK17B STK38 STRIP1 STT3B STX16 SYBU SYNE1 TAGLN3 TANK TBC1D10A TBCE TBKBP1 TCF4 THBS1 TIA1 TIMP4 TIPARP TJP1 TLCD1 TLE4 TMC7 TMED5 TMEM100 TMEM161B TMEM164 TMEM170B TMEM176A TMEM176B TMEM218 TMEM44 TMEM9 TNFRSF19 TNIK TOM1L1 TOP1 TOP2B TOPORS TPBG TPCN1 TRA2A TRAF7 TRAK1 TRIB2 TRIL TRIM9 TRPM7 TSC22D1 TSPAN12 TSPAN7 TST TTC14 TTC3 TTYH3 TUBB2A TUBB2B TULP3 TXNDC5 TXNIP UBP1 UBR5 USP2 USP24 USP47 VCAM1 VCAN VCL VEGFA VLDLR WASF3 WDR6 WNT7A WSB1 WWC1 XPO1 XPR1 YTHDC1 YTHDF3 ZC3H11A ZC3H7A ZCCHC7 ZDHHC21 ZEB1 ZFP36 ZFP36L2 ZNF219 ZNF445 ZNF512B

Column: 41467_2021_20892_MOESM13_ESM.xlsx-Figure_5e-Unnamed_4
Genes (41): APBB1 APLP1 APOD BCAS1 CDK18 CHN2 CILK1 CLDN11 CNP ENPP6 ERBB3 FYN GLTP GPR17 MAG MBP MOG MYRF NFASC OSBPL1A PADI2 PLEKHA1 PLLP PLP1 PRICKLE1 PTGDS RAB33A RAP2A RND2 S100B SECISBP2L SEMA4D SEMA5A SHISA4 SIRT2 SLC12A2 SLC44A1 STRN TMEM108 TMEM163 TMOD1

Column: 41467_2021_20892_MOESM13_ESM.xlsx-Figure_5e-Unnamed_5
Genes (224): ACAT2 ACLY ACTB ACTG1 AKAP9 ANGPTL2 ANK3 ANKS1B ANP32B APCDD1 ARHGAP35 ARHGAP5 ARHGEF7 ARID4B ARMCX3 ARPC5 ATCAY ATP1B1 ATP2B1 B3GAT1 BACE1 BCAN BIN1 CA14 CADM1 CADM2 CAMSAP2 CAP1 CCSER2 CLDND1 CNDP2 CORO1C CPAP CPM CRB1 CRYL1 CTBP2 CUEDC2 CYP51A1 DHCR7 DIXDC1 DLG1 DNM3 DPYSL2 DSTN DSTYK DYNLL1 E2F3 EBP EPB41L2 EPS8 FAM131C FAM13C FBXO32 FDFT1 FDPS FERMT1 FGF12 FGFR1OP2 FMNL2 FNTA FRMD4A FRMD4B FSCN1 FXYD6 GALNT13 GCC2 GNAI1 GNB1 GNB4 GNG2 GNPTAB GOLGA4 GOLIM4 GPC3 GPM6B GPR155 GPR37L1 GRIA2 H2AC25 HAS2 HIPK2 HMGCR HMGCS1 HOOK3 HSD17B7 IDH1 IDI1 INSIG1 INTS13 ITPR2 KANK1 KCTD12 KIF21A KTN1 LBH LCORL LRRN3 LRRTM2 LSAMP LSS MAP4K4 MAP4K5 MAP7D1 MARCKS MARCKSL1 MFSD2A MGLL MIDN MMAB MOB3B MPZL1 MSMO1 MT-CO1 MT-CO3 MVD MYO5A NAV1 NCAM1 NCOR2 NDUFB2 NDUFS2 NKX2-2 NREP PACC1 PAPSS1 PARP1 PCDH11X PCDH7 PEBP1 PFN2 PGRMC1 PHACTR3 PIGM PKP4 PLCB1 PLPPR1 POLB PPFIBP1 PPP1R12B PPP2R2B PRDX1 PTMA PTN PTPRO PYCR2 QKI RAB7A RAC1 RASGEF1B RBPJ RDH11 RDX REEP3 RGS16 RHOB RIMS2 RNF13 RNF144A RPAIN RRBP1 RSRP1 RTN4 SCARB1 SCARB2 SCD SCRG1 SELENOT SELENOW SEMA6D SEPTIN7 SFT2D1 SGCD SGK1 SH3BGRL SH3BGRL3 SHTN1 SIRAL2 SKIL SLC1A1 SLC24A2 SLC25A5 SLC7A14 SMARCA4 SMOC1 SNX22 SOX10 SPOCK1 SRP14 SS18L2 ST3GAL5 STX4 SYT11 TCF7L2 TECPR2 TECR TERF2IP TIMP2 TM7SF3 TMCC3 TMEM59 TMEM63A TMEM97 TNFRSF21 TNIK TNR TNS2 TNS3 TRIM2 TSC22D1 TSC22D4 TTYH1 TUBA1A UBL3 UGT8 WASF1 WSB1 ZCCHC17 ZEB2 ZFAND5 ZFYVE16 ZKSCAN1 ZNF24 ZNF488

Column: 41467_2021_20892_MOESM13_ESM.xlsx-Figure_5e-Unnamed_6
Genes (148): ABCA2 ABLIM2 ACSL1 ACSS2 ADAMTS4 ADI1 ADO ADSS1 AGPAT4 ANLN ARHGEF10 ARSG ASPA CAPN5 CARHSP1 CDC42EP2 CERS2 CLDN14 CMTM5 CNTN2 COL9A3 CPOX CRYAB DBNDD2 DDR1 DESI1 DHCR24 DIP2A DLK2 DNAJB2 DOCK10 DPY19L1 DUSP15 EFHD1 EFNB3 ELOVL1 ELOVL7 EML1 ENDOD1 ENOPH1 ENPP2 EPHB1 ERMN FA2H FAH FEZ1 GAL3ST1 GAMT GAS7 GJB1 GJC2 GJC3 GOLGA7 GP1BB GPD1 GPR37 GPR62 GSN GSS HAPLN2 HS3ST1 INF2 JAM3 JOSD2 KAZN KIF19 KIF5A KLHL2 KNDC1 LDAF1 LGI3 LIMS2 LMTK1 LPAR1 MAL MAP1A MAP6D1 MAPK8IP1 MARCHF8 MICALL1 MOBP NDRG1 NIPA1 NIPAL4 NKAIN1 NKAIN2 NKX6-2 NUDT4 OPALIN OTUD7B PACS2 PARVB PCDH9 PCYT2 PDLIM2 PEX5L PHLDA3 PHLDB1 PLEKHB1 PLEKHH1 PLPP2 PLXNB3 PPP1R14A PPP1R16B PRKCZ PRR18 PRR5L PTPRD QDPR RHOU RNF122 RRAS2 RTKN S1PR5 SBF1 SCCPDH SCD SEPTIN4 SH3GL3 SLAIN1 SLC48A1 SLCO3A1 SPART SRCIN1 SRD5A1 SSH3 STMN4 TLCD3A TMBIM1 TMCC2 TMEFF2 TMEM117 TMEM125 TMEM141 TMEM151A TMEM278 TPPP TPPP3 TPRN TRAK2 TRIM59 TSPAN15 TSPAN17 TSPAN2 TTLL7 TYRO3 UST ZDHHC9

Column: 41467_2021_20892_MOESM13_ESM.xlsx-Figure_5e-Unnamed_8
Genes (34): ARL4A ATP1B2 B2M BEX2 CCND1 CNTN1 EPN2 FABP7 FXYD6 GPM6A GPR17 GPR37L1 GRIA2 HES5 HEY1 KHDRBS3 MYO5A NEU4 NNAT NOVA1 NRXN1 P2RX7 PTPRZ1 SERPINE2 SMOC1 SOX4 SOX6 TAGLN3 TNR TRAF4 TRIB2 TRIM9 TTC3 ZFP36L2

Column: 41467_2021_20892_MOESM13_ESM.xlsx-Figure_5e-Unnamed_9
Genes (139): ADGRG1 AFMID APOD ARHGAP5 ATCAY BAALC BCAS1 C1orf21 CA10 CADM2 CALM1 CARS1 CD63 CD9 CDK18 CEP170 CHN2 CILK1 CNP COL11A1 CPAP CRABP1 CRB1 CST3 DBI DCX DSTN DYNLL1 E2F3 EEF1A1 ELAVL4 ENPP6 EPB41L2 ERBB3 ETV1 FAM13C FERMT1 FGF12 FOS FRMD4B FYN GALNT13 GNB4 GNG2 GPC3 H2AC25 HIP1 HIPK2 HLA-A HLA-B HLA-C HS3ST1 IFI16 IFI6 IGFBP5 ISG15 KANK1 KIF21A LCORL LIMA1 MAP2 MATR3 MBP MIF MOB3B MOG MPZL1 MTSS1 NDFIP1 NFASC NKX2-2 NREP NSG2 NUP42 OLIG1 PFN2 PHLDA1 PIGM PKP4 PLCB1 PLLP PLP1 PLPP3 PLPPR1 PMP2 PPIB PRDX1 RAB31 RAB33A RACK1 RBP1 REV3L RGS16 RND2 RNF13 RPL10A RPL13A RPL15 RPL18A RPL21 RPL23 RPL34 RPL36 RPL36A RPL37 RPL39 RPL41 RPL6 RPS21 RPS25 RPS27 RPS28 RPS29 RPS8 RTN1 S100B SAT1 SCD5 SCRG1 SEC11C SGCD SIRT2 SLC25A5 SLC44A1 SOX11 SRI STMN1 STMN2 TALDO1 TAOK3 TERF2IP TMEM108 TMSB4X TNS3 TRIO UGT8 WASF1 WSCD1 WWTR1

Column: 41467_2021_20892_MOESM13_ESM.xlsx-Figure_5e-Unnamed_10
Genes (517): ABHD2 ACHE ACKR3 ACSL6 ADAM9 ADAMTS1 ADCYAP1R1 ADGRL3 ADNP AFAP1L2 AGRN ALAS2 ALCAM ALDH2 AMOTL2 AMPD3 ANXA6 APCDD1 APEX1 APOE ARGLU1 ARHGAP31 ARL4C ARSB ASIC1 ASIC4 ASPH ASTN1 ASTN2 ATF3 ATP1A2 ATP1B1 B3GAT2 B4GALNT1 BASP1 BCAN BEX1 BGN BMP7 BRINP3 BTG2 C1QB C1QC C1QL1 C1QL3 C1QTNF6 CACNG4 CALCRL CALY CAMK1 CASK CASKIN1 CASKIN2 CAV1 CAV2 CBARP CBR3 CCDC107 CCL3 CCL4 CCN1 CCND3 CCNL1 CD164 CD200 CD302 CD83 CDH13 CDH2 CDK5R1 CDO1 CELF2 CENPV CFAP20 CHGA CHL1 CHPF CHPT1 CHRNA4 CHST11 CLK1 CLSTN3 CLU CMTM3 CMTM4 CNOT6 COL1A2 COL3A1 COL4A1 COTL1 CPE CPQ CPSF6 CRMP1 CRYL1 CSF1R CSPG4 CSPG5 CTHRC1 CTNND2 CTSS CWC22 CX3CL1 CX3CR1 CXADR CXCL14 CYFIP1 DAB1 DAG1 DBN1 DCAF12L1 DCLK1 DCN DDAH1 DEK DIPK1B DLGAP1 DLL1 DLL3 DMRTB1 DNAJB4 DNER DOCK9 DPP10 DPP6 DPYSL3 DSCAM DUSP1 DUSP26 DUSP6 EDNRB EFS EGR1 EIF4EBP2 ELFN2 EMID1 ENAH ENC1 EPAS1 EPB41 EPDR1 EPS8 ERGIC1 ETV4 ETV5 F2R F3 FADS2 FAM181B FARP1 FBXO3 FCHSD2 FIP1L1 FNDC4 FOSB FOXG1 FUBP1 G0S2 GAA GABRA3 GABRB3 GALNT10 GAP43 GAS1 GAS6 GJA1 GLS GM2A GOLM1 GPC5 GPCPD1 GPLD1 GPR162 GPR34 GPRASP1 GPRASP3 GPT2 GPX7 GPX8 GRIA3 GRIA4 GRID1 GRIN3A GSTA4 HAP1 HEXB HMGB3 HMGN1 HNRNPA0 HNRNPD HNRNPH1 HNRNPM HSF2 HSPA5 HTRA1 ID2 IER2 IER5 IGF2 IGFBP2 IGFBP3 IGFBP4 IGLON5 IGSF21 IL17D IL1A ISOC1 ITGAM ITGAV ITGB5 ITGB8 ITPRID2 IVNS1ABP JAM2 JMJD1C JPT1 JUN JUNB KCND2 KCND3 KCNIP1 KCNIP3 KCNK1 KCTD12 KDELR2 KIF21B KIF3A KIFC3 KLF2 KLF4 KLHDC10 KLHL13 KLHL7 LAPTM4A LAPTM5 LASP1 LBH LENG8 LHFPL2 LHFPL3 LINGO1 LIX1L LMNB1 LMO4 LNX1 LPCAT1 LRP1 LRP11 LRP3 LRRC4C LRRN2 LRRN3 LRRTM1 LRRTM2 LRRTM3 LUC7L3 LUZP2 LY6E LY6H LY86 LYPD1 LYPD6 MACROH2A2 MAGED1 MAGEH1 MARCHF6 MARCKS MATN4 MCFD2 MCM5 MCM6 MDK MEGF11 MESD MFSD2A MGAT5B MIDN MMP15 MMP16 MMP17 MPEG1 MTARC2 MTPN MTSS2 MYEF2 MYT1 NAP1L5 NASP NCALD NCAN NCKAP1 NECAB2 NECTIN2 NELL2 NETO2 NFIX NFKBIA NKAIN4 NLGN1 NLGN2 NLGN3 NMNAT2 NOTCH1 NPTX2 NR1D2 NR4A1 NRARP NRCAM NRXN2 NSG1 NSG2 NT5DC2 NTM NTN1 NTRK2 NTRK3 NXPH1 OGT OLFM2 OLFML3 OPCML OPRL1 OSTF1 P2RY12 PAFAH1B3 PCDH15 PCDHGC3 PCMTD2 PCSK2 PDGFRA PDLIM5 PDPN PFKM PGM2 PID1 PIK3R1 PIP4P2 PKIA PLA2G7 PLEK PLEKHO1 PLK2 PLPP3 PLPP4 PLXNB2 PMP22 PNISR PNLIP PNN PODXL2 POLG POU3F3 POU6F1 PPFIBP1 PPP1R14B PPP1R14C PPP2R2B PRKCB PRP4K PTBP2 PTPN5 PTPRG PTPRN PTPRN2 PTPRS QPCT RAB12 RAB8B RAMP1 RAMP2 RANBP9 RARS1 RASGRF1 RBM25 RBM39 RBMX RCN1 REEP1 REEP2 RESP18 RGS1 RHBDF1 RHOQ RIN2 RLBP1 RNASE4 RPRM RRM1 S100A1 S100A4 S1PR1 SAMD14 SASH1 SBF2 SCG3 SDC2 SDC3 SELPLG SEMA3D SEMA5B SEPTIN3 SERF1A SETD5 SEZ6 SEZ6L SF3B1 SFPQ SFXN1 SGPL1 SH3BP4 SHC4 SHISA7 SIRPA SLC16A2 SLC1A2 SLC1A3 SLC1A4 SLC23A2 SLC29A1 SLC30A5 SLC31A1 SLC35F1 SLC38A3 SLC6A1 SLC7A10 SLC7A3 SLC7A5 SLC8A2 SLITRK1 SMAD5 SNX22 SNX25 SOX2 SOX21 SOX3 SPARCL1 SPIRE1 SPOCK2 SPON1 SPRED1 SPRN SPRY1 SPRY2 SRC SRRM2 SRSF10 SSB SSTR1 STOM STRIP1 SULF2 SUSD4 SUSD5 TACC2 TAGLN2 TCEAL6 TCF4 TGFBR1 TIA1 TIMP3 TIMP4 TLCD1 TLCD3B TMEM100 TMEM119 TMEM121 TMEM132B TMEM176A TMEM176B TMEM179 TMEM255A TMEM255B TMEM35A TMEM86A TMEM9 TMPO TMX4 TNFRSF19 TNFRSF1A TNPO1 TOP1 TOP2B TOR2A TPM1 TRIL TSC22D1 TSPAN12 TSPAN13 TSPAN6 TUB TXNDC5 TXNIP TXNRD1 UGDH UNC119 USP24 VAT1L VCAM1 VCAN VEGFA VEZF1 VIM VOPP1 VSTM2B VTN WDR6 WDR82 WNT7B WSB1 XPR1 XYLT1 ZC3H11A ZDHHC2 ZEB1 ZFP36L1 ZNF219 ZNF445

Column: 41467_2021_20892_MOESM12_ESM.xlsx-ipsc_markers-gene
Caption: of hOLLCs differentiated from the PD-TT reporter line (D85-OLLCs) (Fig. 6 and Supplementary Figs. **7**)  Supplementary Data 7
Genes (1640): A1BG ABCC4 ACADVL ACAT2 ACLY ACSS2 ACTA2 ACTB ACTG1 ACTG2 ACTL6A ACTN1 ACTR10 ACTR3 ADAM12 ADAM17 ADAM19 ADAM9 ADAMTS1 ADAMTS12 ADAMTS5 ADAMTS8 ADGRG1 ADGRL3 ADH5 ADK ADM ADSL AGPAT5 AHNAK AIMP2 AK1 AKAP12 AKR1B1 ALDH1L2 ALDH2 ALDOA ALG8 ALYREF ANGPT1 ANK2 ANKRD1 ANKRD39 ANLN ANP32B ANP32E ANTXR1 ANXA1 ANXA11 ANXA2 ANXA5 ANXA6 AP1S2 AP3S1 APC APC2 APLP1 APOBEC3B APOC1 APOL6 APP ARF1 ARF4 ARHGAP11A ARHGAP11B ARHGAP28 ARHGEF2 ARL1 ARL3 ARL4C ARL6IP1 ARL6IP6 ARLN ARPC1A ARPC1B ARPC2 ARPC3 ARPC5 ARPP19 ASAH1 ASCL1 ASF1B ASNS ASPH ASPM ASPN ASS1 ATAD2 ATF4 ATIC ATP1A1 ATP1B1 ATP1B2 ATP1B3 ATP2B1 ATP5F1A ATP5F1B ATP5F1C ATP5F1E ATP5IF1 ATP5MC3 ATP5MF ATP5MJ ATP5PB ATP5PD ATP5PO ATP6AP2 ATP6V0B ATP6V1B2 ATRX ATXN10 AURKA AURKB AXL B2M BAALC BAG2 BAZ1A BBLN BCAP31 BCAT1 BCL2L12 BEX1 BEX2 BEX4 BGN BICC1 BIRC5 BLVRA BMP2 BMP4 BNIP3L BRD7 BRI3 BRIX1 BTF3 BTG3 BUB3 C12orf75 C14orf119 C1QBP C1QL1 C1R C1S C1orf198 C2orf68 C6orf62 CACNG4 CACYBP CADM1 CADM3 CADPS CALD1 CALM1 CALM2 CAMK2N1 CAMTA1 CANX CAPN2 CAPZB CARD16 CARHSP1 CASP1 CASP4 CAV1 CAV2 CAVIN1 CAVIN3 CBR1 CBS CBX1 CBX3 CBX5 CCDC167 CCDC34 CCDC80 CCDC85B CCL2 CCN1 CCN2 CCNA2 CCNB1 CCNB2 CCND1 CCND2 CCNE2 CCNG1 CCNI CCT2 CCT3 CCT4 CCT5 CCT6A CCT7 CCT8 CD248 CD44 CD47 CD59 CD63 CD9 CD99 CDC123 CDC20 CDC42EP3 CDC42EP5 CDC45 CDC6 CDCA3 CDCA4 CDCA7 CDCA8 CDH11 CDH2 CDH6 CDK1 CDK2AP1 CDK4 CDK6 CDKN3 CDT1 CDV3 CEBPB CEBPD CELF1 CELF2 CEMIP CENPA CENPE CENPF CENPK CENPM CENPN CENPQ CENPU CENPV CENPW CEP55 CETN2 CFI CFL1 CHAF1A CHAF1B CHCHD10 CHD9 CHIC2 CHMP5 CHN1 CIMAP3 CISD1 CISD2 CITED2 CKAP2 CKB CKLF CKS1B CKS2 CLCN3 CLDN11 CLIC1 CLIC4 CLSPN CLTA CLTB CLU CMSS1 CNIH2 CNIH3 CNIH4 CNN1 CNN2 CNOT9 CNR1 COCH COL11A1 COL12A1 COL15A1 COL18A1 COL1A1 COL1A2 COL22A1 COL3A1 COL4A1 COL4A2 COL5A1 COL5A2 COL6A1 COL6A2 COL6A3 COL9A3 COMMD6 COPE COPS3 COPS6 COPZ2 COTL1 COX14 COX17 COX6A1 COXFA4 CPD CPE CPEB2 CPEB4 CPNE2 CRABP2 CRB2 CREB3L1 CRIM1 CRIP2 CRYAB CSE1L CSNK2B CSRNP3 CSRP1 CSRP2 CTHRC1 CTNNAL1 CTNNB1 CTNND1 CTNND2 CTSC CTXN1 CXADR CXCL1 CXCL14 CXCL6 CXCL8 CXCR4 CXXC4 CXXC5 CYB5A CYB5B CYC1 CYCS CYFIP2 CYGB CYP51A1 CYRIB CYSTM1 CYTL1 DAAM1 DAB2 DAD1 DBF4 DBI DCAKD DCBLD2 DCK DCLK1 DCLK2 DCN DCTD DCTPP1 DDAH1 DDIT4 DDOST DDR1 DDR2 DDX10 DDX17 DDX24 DDX39A DDX46 DEGS1 DEK DEPDC1 DHCR24 DHCR7 DHFR DHRS3 DHRS7 DHX40 DIAPH3 DICER1 DKK3 DLC1 DLD DLGAP5 DMD DNAJB11 DNAJC9 DNALI1 DNMT1 DOK5 DPH3 DPM1 DPYSL2 DPYSL3 DRG1 DSN1 DST DTL DTNA DTYMK DUSP1 DUSP14 DUSP6 DUT DYNC2I2 DYNLL2 DYNLT1 DYNLT2B E2F1 EBNA1BP2 EBP ECHDC1 ECHS1 ECI1 ECM1 EDIL3 EDN1 EDNRA EEF1A1 EEF1E1 EEF2 EFEMP1 EFHC1 EFHD1 EFNB2 EFNB3 EGLN3 EGR1 EHD2 EID1 EIF1 EIF1AX EIF2S1 EIF2S2 EIF3E EIF3H EIF3I EIF3K EIF3L EIF3M EIF4A1 EIF4A3 EIF4E EIF4EBP1 EIF5 EIF5A EIF6 ELOVL5 ELOVL6 EMC6 EMC7 EMILIN1 EMP1 EMP2 EMP3 ENAH ENC1 ENHO ENO1 ENOPH1 EPAS1 EPB41L2 EPB41L3 EPCIP EPHA3 ERG28 ERH ERP44 ERRFI1 ESD ETHE1 ETV5 EVA1B EVA1C EVI5 EWSR1 EXOSC8 EXOSC9 EZH2 EZR F2RL2 F3 FABP3 FABP5 FABP7 FADS1 FADS2 FAM114A1 FAM13C FAM20C FAM229B FAM43A FAM89A FAP FARP1 FASN FAT3 FAT4 FBL FBLN1 FBLN5 FBN1 FBN2 FBXO5 FDFT1 FDPS FEN1 FERMT2 FEZ1 FEZ2 FGF7 FGFBP3 FGFR1 FGFR3 FH FHL1 FHL2 FILIP1L FIS1 FJX1 FKBP1A FKBP7 FLNA FMNL2 FN1 FNDC3B FNDC4 FOS FOXF1 FOXF2 FOXJ1 FOXM1 FOXO1 FRMD3 FRMD5 FRYL FRZB FST FSTL1 FTH1 FTL FUS FXYD5 FXYD6 FZD3 G6PD GABARAPL1 GABARAPL2 GABBR2 GADD45A GALNT17 GALNT2 GAP43 GAPDH GAS6 GAS7 GATM GBP1 GCSH GDI1 GDI2 GET1 GFAP GGCT GGH GHITM GINS2 GJA1 GLIPR2 GLIS3 GLRX GLRX3 GLRX5 GMNN GMPS GNG12 GNL2 GOLM1 GOLM2 GPM6A GPM6B GPN1 GPRC5B GPX8 GRIA1 GSN GSTM3 GSTO1 GSTP1 GTF2A2 GTF2I GTSE1 GUCY1A2 GUK1 GYG1 GYPC H1-10 H2AX H2AZ1 H2AZ2 H3-3A H4C3 HACD3 HAS2 HAT1 HAUS1 HAX1 HBD HCFC1R1 HDAC2 HDGF HDIP1 HEBP1 HEG1 HELLS HERPUD1 HES1 HES6 HEXB HEY1 HEY2 HHEX HIF1A HIGD1A HIKESHI HLA-A HLA-B HLA-C HM13 HMGA1 HMGB1 HMGB2 HMGB3 HMGCR HMGCS1 HMGN1 HMGN2 HMMR HNRNPA1 HNRNPA1L2 HNRNPA2B1 HNRNPA3 HNRNPAB HNRNPD HNRNPDL HNRNPF HNRNPH1 HNRNPK HNRNPM HOXA3 HOXB2 HOXB3 HSD17B12 HSP90AA1 HSP90AB1 HSP90B1 HSPA5 HSPA8 HSPA9 HSPB1 HSPD1 HSPE1 HTRA1 HYOU1 ID1 ID2 ID3 ID4 IDH1 IDH3B IDH3G IDI1 IDS IER2 IFI27L1 IFI27L2 IFITM2 IFITM3 IFT20 IFT25 IFT81 IGF2 IGF2BP3 IGFBP2 IGFBP3 IGFBP4 IGFBP5 IGFBP6 IGFBP7 IL1RAP IL6ST IL7R ILDR2 ILF2 ILF3 ILK IMMP2L IMPDH2 INAFM1 INHBA INSIG1 IPO9 IQGAP3 IRAG1 IRF2BP2 IRS2 ISG15 ISOC1 ISYNA1 ITGA1 ITGA11 ITGA3 ITGA5 ITGAV ITGB1 ITGB4 ITGB5 ITIH5 ITM2B JAM2 JDP2 JKAMP JPT1 JUNB KANK1 KCND3 KCNH2 KCNMA1 KCNQ2 KDELR2 KDELR3 KDM5B KHDRBS3 KIF11 KIF1A KIF1B KIF20B KIF21A KIF23 KIF5C KIF9 KIFC1 KLHL5 KNL1 KPNA2 KPNB1 KRT18 LAGE3 LAMA4 LAMC1 LAMTOR4 LAPTM4A LAPTM4B LASP1 LBH LDHA LDHB LDLR LGALS1 LGALS3BP LGMN LGR4 LHFPL6 LIMCH1 LIMK2 LIMS2 LIPG LMCD1 LMNA LMNB1 LMO7 LONRF2 LOX LOXL2 LPCAT2 LPIN1 LPP LRAT LRATD2 LRP8 LRR1 LRRC17 LRRC4C LRRC75A LRRN1 LRRN3 LSM2 LSM4 LSM5 LSM6 LSS LTAP1 LTBP1 LTBP2 LUM LUZP1 LY6E LY6H LYPD1 LZTS1 MACF1 MACROH2A1 MAD2L1 MAD2L2 MAF MAGED2 MALT1 MAML2 MANF MAP1B MAP2 MAP3K20 MARCKS MARCKSL1 MBOAT2 MCM3 MCM5 MCM6 MCM7 MDFI MDH1 MDH2 MDK MED31 MEF2C MEGF9 MEIS2 MELK MEST METRN METTL9 MFAP4 MFGE8 MFSD2A MGAT1 MGAT5 MGLL MGST1 MGST3 MICA MKI67 MKX MLC1 MLEC MLF1 MLLT11 MMADHC MMD MMP16 MMP2 MMP23B MMS22L MPZL1 MRC2 MRGPRF MRPL32 MRPL47 MRPS21 MRPS22 MRPS6 MSC MSI1 MSI2 MSMO1 MSN MSRB3 MT-ATP6 MT-CO1 MT-CO2 MT-CO3 MT-CYB MT-ND1 MT-ND2 MT-ND3 MT-ND4 MT-ND5 MT-ND6 MT1F MT1X MT2A MTCH1 MTHFD2 MTHFD2L MVD MVK MXD4 MXRA7 MYADM MYBL2 MYDGF MYEF2 MYH9 MYL12A MYL12B MYL6 MYL9 MYLK MZT1 NABP1 NACC2 NAE1 NANS NAP1L1 NASP NAV2 NAXE NBEAL1 NBL1 NCAM1 NCAPG NCEH1 NCS1 NDFIP1 NDN NDUFA12 NDUFA13 NDUFA3 NDUFA9 NDUFAF8 NDUFB1 NDUFB4 NDUFB5 NDUFB6 NDUFC2 NDUFS2 NDUFS5 NDUFS6 NEFM NES NETO2 NEXN NF2 NFE2L2 NFIA NFIB NFIX NFKBIA NGRN NICOL1 NIT2 NKX2-2 NLGN4X NLRP1 NME1 NNMT NOG NOP58 NOVA1 NPAS3 NPM1 NPTN NPTX2 NPY NQO1 NR2F1 NR2F2 NRCAM NREP NSG1 NSMF NTN1 NTN4 NTRK2 NTRK3 NUAK1 NUCKS1 NUCLEOLIN NUDC NUDT1 NUDT21 NUDT4 NUDT5 NUP54 NUPR1 NUSAP1 NXN OAZ1 OCIAD1 OCIAD2 ODAPH ODC1 OGN OLA1 OLFML3 OPN3 ORAI2 ORC6 OSMR OST4 OSTC P3H2 P4HA1 P4HB PA2G4 PABPC1 PAFAH1B3 PAG1 PAICS PALLD PANK3 PARP1 PARVA PBK PBX1 PBX3 PCDH17 PCDH18 PCDH7 PCDH9 PCGF5 PCID2 PCLAF PCMT1 PCNA PCOLCE PCSK1N PCSK5 PCSK7 PCSK9 PCYT2 PDE5A PDGFC PDGFD PDGFRA PDGFRB PDHB PDIA3 PDIA4 PDIA6 PDLIM1 PDLIM2 PDLIM3 PDLIM5 PDLIM7 PDPN PEA15 PEBP1 PEG10 PEG3 PELO PERP PET100 PFDN1 PFKP PFN1 PGAM1 PGD PGK1 PGP PGRMC1 PHACTR2 PHB1 PHF19 PHF5A PHGDH PHLDA1 PHLDA2 PHPT1 PHYHIPL PIMREG PITX1 PKM PKMYT1 PLAC9 PLAT PLAU PLCD3 PLD3 PLEKHA5 PLK1 PLP1 PLTP PLXND1 PMAIP1 PMEPA1 PMP22 PNISR PNMA1 PNRC1 PODXL POLE3 POLR1F POLR2G POLR2I POLR2L POLR3K POMGNT1 PON2 POP7 POPDC3 POSTN POU3F2 PPA1 PPDPF PPIA PPIB PPM1G PPME1 PPP1CB PPP1R14B PPP1R14C PPP1R15A PPP3CA PRC1 PRCP PRDM1 PRDX1 PRDX2 PRDX3 PRDX4 PRDX6 PREX1 PRICKLE2 PRIM1 PRMT1 PRMT2 PRR11 PRR13 PRR16 PRRX2 PRSS23 PRUNE2 PRXL2A PSAP PSAT1 PSD3 PSIP1 PSMA1 PSMA3 PSMA4 PSMA5 PSMA6 PSMA7 PSMB1 PSMB2 PSMB3 PSMB5 PSMB6 PSMB7 PSMB9 PSMC2 PSMC3 PSMC3IP PSMC4 PSMC6 PSMD11 PSMD13 PSMD2 PSMD4 PSMD6 PSMD7 PSMD8 PSME1 PSME2 PSMG1 PSPH PSRC1 PTAR1 PTGES3 PTGR1 PTMA PTMS PTN PTPRS PTPRZ1 PTS PTTG1 PTTG1IP PTX3 PXDN PXK PYCR1 QKI QPRT QSOX1 RAB31 RAB32 RAB34 RAB3B RAB5B RABAC1 RAC1 RAC3 RACGAP1 RACK1 RAD1 RAD21 RAD51 RAI14 RAN RANBP1 RARRES2 RB1 RBBP4 RBBP7 RBCK1 RBM7 RBM8A RBMS3 RBMX RBP1 RBPMS RCN2 RDH10 RDX RECK REEP2 REEP5 RETREG1 REXO2 RFC2 RFC3 RFC4 RFLNB RFX3 RFX4 RGCC RGMA RGS10 RGS3 RHEB RHOBTB3 RHOC RIN2 RMI2 RNASEH2A RNASEH2B RND2 RND3 RNF145 RNF181 RNF182 RNF19A RNF24 RNF7 RNH1 RNPS1 RO60 ROBO2 ROR1 RPA2 RPA3 RPL10 RPL12 RPL13A RPL14 RPL15 RPL17 RPL21 RPL22L1 RPL23 RPL27A RPL3 RPL31 RPL34 RPL39 RPL39L RPL41 RPL5 RPL6 RPL7 RPLP1 RPN2 RPP30 RPS15A RPS18 RPS19 RPS27 RPS27L RPS28 RPS29 RPS3 RPS3A RPS4X RPS6 RPS7 RRAGA RRAS2 RRBP1 RRM1 RRM2 RRM2B RSL1D1 RSU1 RTCB RTKN2 RTN3 RTN4 RTRAF RUNX1T1 S100A10 S100A11 S100A16 S100A4 S100A6 S100B SACK1D SALL1 SAMD4B SAP18 SARAF SAT1 SC5D SCCPDH SCD SCD5 SCG2 SCOC SCRG1 SCRN1 SDC2 SDC4 SDCBP SDF2L1 SDHB SEC11A SEC13 SEC61G SEL1L3 SELENOH SELENOM SELENOP SELENOT SEMA6A SEPTIN11 SEPTIN7 SERBP1 SERF2 SERINC1 SERP1 SERPINE1 SERPINE2 SERPINF1 SERPINH1 SERTAD4 SESN3 SET SF3B2 SF3B6 SGCB SGIP1 SGK1 SGO1 SH3BGRL3 SH3BP4 SHCBP1 SHISA3 SHISA9 SHMT2 SHROOM3 SIPA1L1 SIVA1 SKA2 SKIC8 SKP1 SLAIN1 SLBP SLC12A2 SLC14A1 SLC16A1 SLC16A3 SLC16A9 SLC1A3 SLC1A5 SLC20A1 SLC20A2 SLC25A1 SLC25A3 SLC25A5 SLC35F1 SLC38A1 SLC38A2 SLC3A2 SLC4A7 SLC7A11 SLFN5 SLIRP SMC2 SMC3 SMC4 SMIM14 SMIM30 SMS SMURF2 SNAI2 SNAPIN SNCA SNN SNRNP27 SNRNP40 SNRPA1 SNRPB SNRPB2 SNRPD1 SNRPD3 SNRPF SNRPG SNTB2 SNTG1 SNU13 SNX18 SOCS2 SOD1 SORBS1 SORBS2 SORT1 SOX11 SOX2 SOX21 SOX4 SOX9 SPAG1 SPAG9 SPARC SPARCL1 SPATA33 SPATS2L SPC24 SPC25 SPCS1 SPCS2 SPCS3 SPDL1 SPIN1 SPON2 SPP1 SPRY1 SPRY2 SQLE SRGAP1 SRGAP3 SRI SRP9 SRPK1 SRPX SRSF2 SRSF3 SRSF7 SSB SSBP1 SSR2 ST13 STARD4 STAT1 STC2 STMN1 STOM SUCLG1 SUCO SULF1 SUMO3 SURF1 SV2A SVEP1 SVIL SVIP SYCE1L SYNGR1 SYNM SYNPO2 SYPL1 SYT1 SYT11 SYT17 SYTL2 TAB2 TAGLN TAGLN2 TAGLN3 TALDO1 TAOK1 TARS1 TAX1BP3 TBL1XR1 TCF21 TCF4 TCP1 TEAD1 TENM3 TES TEX30 TFDP1 TFPI TFPI2 TGFB1 TGFB1I1 TGFB2 TGFBR2 THBS1 THOC3 THSD4 THUMPD2 THY1 TIMM10 TIMM8B TIMP1 TIMP2 TIMP3 TK1 TKT TLN1 TM4SF1 TM7SF2 TMA7 TMBIM6 TMCC1 TMEM106C TMEM119 TMEM147 TMEM176B TMEM178A TMEM230 TMEM255A TMEM256 TMEM45A TMEM50A TMEM59 TMEM97 TMEM98 TMPO TMSB10 TMSB15A TMTC1 TMX1 TMX2 TNC TNFAIP6 TNFRSF12A TNFSF18 TNIK TNKS2 TNRC6B TNS3 TOMM40 TOP2A TP53I11 TP53INP1 TPD52L1 TPI1 TPM1 TPM2 TPM4 TPPP3 TPT1 TPX2 TRAM1 TRIB3 TRIM2 TRIM59 TSC22D1 TSC22D3 TSLP TSPAN13 TSPAN3 TSPAN5 TSPO TTC3 TTLL7 TTYH1 TUBA1A TUBA1B TUBA1C TUBB TUBB2A TUBB2B TUBB4B TUBB6 TWIST1 TXN TXNDC17 TXNDC9 TXNL1 TXNRD1 TYMS U2AF1 UACA UAP1 UBA2 UBB UBC UBE2C UBE2H UBE2I UBE2L6 UBE2S UBE2T UBL3 UBXN4 UCHL1 UCP2 UFD1 UFM1 UGCG UGDH UQCRC1 UQCRC2 UQCRFS1 USO1 USP1 USP34 USP46 USP53 VAMP2 VAMP7 VAPA VCAN VCL VDAC2 VDAC3 VIM VMP1 VPS29 VRK1 WARS1 WDR1 WFDC1 WLS WNT2 WNT5A WSB1 WSB2 WSCD1 WWC1 WWTR1 XPR1 XRCC5 XRCC6 YIF1A YWHAE YWHAH YWHAQ ZDHHC2 ZFAND5 ZFAND6 ZFHX4 ZFP36L1 ZFR ZKSCAN1 ZMAT3 ZNF462 ZNF664 ZNF827 ZWILCH ZWINT ZYX
